Paper: PMC6075153
Gene lists read by software from the paper's tables and supplementary files (Rummagene). Names were converted to human gene symbols, whatever the organism studied; row order is not kept.

Column: supp_32.15-16.1020_Supplemental_Table_S10.xls-Wnt_targets-ID
Caption: Supplemental Material
Genes (17): CTBP2 CTNNBIP1 DKK1 DVL2 DVL3 FBXW11 FZD6 NKD2 NLK PPP3CC PRKACA PRKCA PRKCG RAC1 RHOA TP53 WNT10A
